Paper: PMC10936694
Source: Rummagene, which extracts columns of genes from supplementary tables. Genes are given as human symbols even where the study used another organism, and not in the table's order.

Column: CP-026-D4CP00281D-s002.pdf-3-Element
Genes (6): C2, C3, C4A, C5, C6, C7
